Source: Rummagene, which extracts columns of genes from supplementary tables. Genes are given as human symbols even where the study used another organism, and not in the table's order.

Genes (16): ENPP7, FGF21, OSM, GZMA, FCER2, S100A9, CRTAM, CD6, HGFAC, CCL17, HGF, MMP9, THBS2, TNFRSF17, CD163, ACVRL1
Column: IEPI_17_2570119.nxml-Table_1-Unnamed_0

Genes (56): LY9, IGFBP1, IGFBP4, PIGR, CXCL11, LGALS3BP, FCER2, GHR, ICAM5, VCAM1, CXCL10, SERPIND1, SELE, RARRES2, HGF, TNFRSF17, GZMA, FCGR3A, NTRK3, S100A9, EZR, PAPPA, MMP9, CRTAM, THBS2, SMPD1, CCL11, CCL17, NMNAT1, SIGLEC1, ENPP7, TPO, FAP, MRC2, MIA, TNFRSF1B, CD6, SELL, CCL18, ESM1, MMP2, WFIKKN2, OSM, CXCL9, BCAM, NOTCH1, CD163, CCL22, CRP, ACVRL1, HGFAC, CCL21, VEGFA, SLITRK5, SHBG, MMP12
Column: IEPI_A_2570119_SM9732.docx-0-Table_S1_Protein_Biomarker_Component_CpGs

Paper: PMC12674273
